Source: Rummagene, which extracts columns of genes from supplementary tables. Genes are given as human symbols even where the study used another organism, and not in the table's order.

Genes (10): COL1A2, PNISR, SLC2A3, THY1, NFIC, ITGA10, APLNR, HBB, NR2F6, AHR
Column: 41598_2024_Article_55941.nxml-Table_1-Gene_symbol

Genes (6): ITGA10, AHR, LGR6, APLNR, NR2F6, PNISR
Column: 41598_2024_Article_55941.nxml-Table_2-Gene_symbol

Paper: PMC10908806
